Paper: PMC9257990
Source: Rummagene, which extracts columns of genes from supplementary tables. Genes are given as human symbols even where the study used another organism, and not in the table's order.

Column: CAC2-42-663-s002.xlsx-Supplementary_Table_S1-Supplementary_Table_S1_List_of_1_198_transcription_factors_that_are_annotated_under_GO_term_GO0003700
Caption: that 42 genes were significantly associated with the recurrence of ER‐negative BCs (Supplementary Figure **S1**)  Table S1‐S2  Click here for additional data file
Genes (100): ADAM8, ADCY1, ADCY8, ADGRF1, ADGRG3, ADNP, ADNP2, ADORA3, AEBP1, AFF3, AGER, AGT, AHR, AIM2, AIRE, AKT1, ALK, ALX1, ALX3, ALX4, AMH, ANXA3, ANXA4, APP, AR, ARHGEF2, ARHGEF5, ARID5B, ARNT, ARNT2, ARRB1, ARRB2, ASCL1, ASCL2, ASCL3, ATF1, ATF2, ATF3, ATF4, ATF5, ATF6, ATF6B, ATF7, ATMIN, ATOH1, BACH1, BACH2, BARX1, BARX2, BATF, BATF3, BBX, BCL10, BCL11A, BCL11B, BCL3, BCL6, BEX1, BHLHE40, BHLHE41, BMAL1, BMAL2, BMP7, BNC1, BRMS1, BTK, BTRC, BUD31, CACTIN, CAMK1D, CAMK2A, CAPN3, CARD14, CARD8, CARF, CASZ1, CAT, CAV1, CC2D1A, CCDC22, CD200, CD36, CD40, CD40LG, CDC5L, CDK5RAP3, CDKN2A, CDX1, CDX2, CDX4, CEBPA, CEBPB, CEBPD, CEBPE, CEBPG, CFLAR, CHP1, CHUK, CIB1, CIC

Column: CAC2-42-663-s002.xlsx-Supplementary_Table_S1-Unnamed_1
Caption: that 42 genes were significantly associated with the recurrence of ER‐negative BCs (Supplementary Figure **S1**)  Table S1‐S2  Click here for additional data file
Genes (100): CLOCK, CLU, CMKLR1, COPS5, CREB1, CREB3, CREB3L1, CREB3L2, CREB5, CREBL2, CREBZF, CREM, CRNN, CRTC1, CRTC3, CRX, CSF3, CSRNP2, CSRNP3, CTCF, CTH, CTNNB1, CTNNBIP1, CUX1, CUX2, CX3CL1, CX3CR1, CYLD, CYP1B1, CYTL1, DACH1, DAP, DBP, DDIT3, DDR2, DDRGK1, DEAF1, DHX9, DLX2, DLX4, DLX5, DLX6, DMRT1, DMTF1, DUX1, DVL2, E2F1, E2F2, E2F3, E2F4, E2F5, E2F6, E2F8, E4F1, EBF2, EDA, EDA2R, EDN1, EGLN1, EGR1, EGR2, EGR3, EGR4, EHF, EIF2AK2, ELF1, ELF2, ELF3, ELF4, ELF5, ELK1, ELK3, ELK4, EMX1, EMX2, EN1, EN2, ENO1, ENPP1, EP300, EPAS1, EPHA5, ERBIN, ERC1, ERF, ERG, ESR1, ESR2, ESRRA, ESRRB, ESRRG, ETS1, ETS2, ETV1, ETV2, ETV3, ETV4, ETV5, ETV6, RIGI

Column: CAC2-42-663-s002.xlsx-Supplementary_Table_S1-Unnamed_2
Caption: that 42 genes were significantly associated with the recurrence of ER‐negative BCs (Supplementary Figure **S1**)  Table S1‐S2  Click here for additional data file
Genes (100): ETV7, EVX1, EZH2, FAF1, FANCA, FER, FEV, FEZF2, FLI1, FLNA, FLOT1, FLOT2, FOS, FOSB, FOSL1, FOSL2, FOXA1, FOXA2, FOXB1, FOXC1, FOXC2, FOXD1, FOXD2, FOXD3, FOXE1, FOXE3, FOXF1, FOXF2, FOXG1, FOXH1, FOXI1, FOXJ1, FOXJ2, FOXJ3, FOXK2, FOXL1, FOXL2, FOXM1, FOXN1, FOXN2, FOXN3, FOXO1, FOXO3, FOXO4, FOXP3, FZD1, FZD2, FZD4, FZD6, G3BP2, GABPA, GAS6, GATA1, GATA2, GATA3, GATA4, GATA6, GBX1, GBX2, GCM1, GCM2, GFI1, GFI1B, GLI1, GLI2, GLI3, GMEB1, GMEB2, GREM1, GRHL2, GSC2, GTF2I, GTF2IRD1, HAND1, HAND2, HBP1, HCK, HCLS1, HDAC2, HDAC4, HDAC5, HES1, HES2, HESX1, HEY1, HEY2, HEYL, HHEX, HIC1, HIC2, HIF1A, HIF3A, HINFP, HIPK2, HIVEP1, HIVEP2, HIVEP3, HLF, HLX, HMOX1

Column: CAC2-42-663-s002.xlsx-Supplementary_Table_S1-Unnamed_3
Caption: that 42 genes were significantly associated with the recurrence of ER‐negative BCs (Supplementary Figure **S1**)  Table S1‐S2  Click here for additional data file
Genes (100): HMX1, HNF1A, HNF1B, HNF4A, HNF4G, HOPX, HOXA1, HOXA10, HOXA11, HOXA2, HOXA3, HOXA4, HOXA5, HOXA6, HOXA7, HOXB1, HOXB13, HOXB2, HOXB3, HOXB5, HOXB6, HOXB7, HOXB8, HOXB9, HOXC10, HOXC11, HOXC13, HOXC4, HOXC5, HOXC6, HOXC8, HOXD1, HOXD10, HOXD11, HOXD12, HOXD13, HOXD3, HOXD4, HOXD9, HSF1, HSF2, HSF4, HSPA1A, HSPA1B, ICAM1, ID1, ID2, ID3, IFI16, IKBKB, IKBKG, IKZF1, IKZF2, IKZF3, IKZF4, IKZF5, IL10, IL18, IL18R1, IL18RAP, IL1B, IL1RAP, IL5, IL6, INS, INSM1, IRAK1, IRAK3, IRF1, IRF2, IRF3, IRF4, IRF5, IRF6, IRF7, IRF8, IRF9, IRX4, IRX5, ISL1, ITCH, ITGB2, JAK2, JUN, JUNB, JUND, JUP, KDM1A, KDM5A, KEAP1, KIT, KLF1, KLF10, KLF11, KLF12, KLF13, KLF15, KLF2, KLF3, KLF4

Column: CAC2-42-663-s002.xlsx-Supplementary_Table_S1-Unnamed_4
Caption: that 42 genes were significantly associated with the recurrence of ER‐negative BCs (Supplementary Figure **S1**)  Table S1‐S2  Click here for additional data file
Genes (99): KLF5, KLF6, KLF7, KLF8, KLF9, KRAS, LAMTOR5, LBX1, LEF1, LGALS9, LHX1, LHX2, LHX3, LHX5, LHX6, LITAF, LMX1B, LRP5, LRP6, LRP8, LRRC14, LRRFIP1, LTF, LYL1, MAF, MAFB, MAFF, MAFG, MAFK, MALT1, MAP2K5, MAP3K10, MAP3K13, MAP3K7, MAPK1, MAPK10, MAPK11, MAPK14, MAPK3, MAPK8, MAPK9, MAVS, MAX, MAZ, MBTPS2, MDFI, MDM2, MDM4, MECOM, MECP2, MEF2A, MEF2C, MEF2D, MEIS1, MEIS2, MEN1, MEOX1, MEOX2, MGA, MID2, MITF, MLX, MLXIP, MLXIPL, MNT, MNX1, MSC, MSX1, MSX2, MTDH, MTF1, MXD1, MXD3, MXD4, MXI1, MYB, MYBL1, MYBL2, MYC, MYCL, MYCN, MYD88, MYF5, MYF6, MYNN, MYOD1, MYOG, MYRF, MYT1, MYT1L, MZF1, NACC2, NANOG, NDN, NDP, NEUROD1, NEUROD2, NEUROD4, NEUROD6

Column: CAC2-42-663-s002.xlsx-Supplementary_Table_S1-Unnamed_5
Caption: that 42 genes were significantly associated with the recurrence of ER‐negative BCs (Supplementary Figure **S1**)  Table S1‐S2  Click here for additional data file
Genes (100): NEUROG1, NEUROG2, NEUROG3, NFAT5, NFATC1, NFATC3, NFATC4, NFE2, NFE2L1, NFE2L2, NFE2L3, NFIB, NFIC, NFIL3, NFIX, NFKB1, NFKB2, NFKBIA, NFKBIB, NFKBIE, NFKBIL1, NFX1, NFYA, NFYB, NFYC, NHLH1, NHLH2, NKRF, NKX2-1, NKX2-2, NKX2-5, NKX2-8, NKX3-1, NKX3-2, NKX6-1, NLRP2, NLRP3, NOD1, NOD2, NODAL, NOLC1, NPAS1, NPAS2, NPAS3, NPM1, NR0B1, NR0B2, NR1D1, NR1D2, NR1H2, NR1H3, NR1H4, NR1I2, NR1I3, NR2C1, NR2C2, NR2E1, NR2E3, NR2F1, NR2F2, NR2F6, NR3C1, NR3C2, NR4A1, NR4A2, NR4A3, NR5A1, NR5A2, NR6A1, NRF1, NRL, NTRK1, NUPR1, OLIG2, ONECUT1, ONECUT2, OPRD1, OSR2, OVOL1, OVOL2, OVOL3, PARK7, PATZ1, PAX1, PAX2, PAX3, PAX4, PAX5, PAX6, PAX7, PAX8, PAX9, PAXIP1, PBX1, PBX2, PBX3, PCBP1, PDX1, PEG3, PELI1

Column: CAC2-42-663-s002.xlsx-Supplementary_Table_S1-Unnamed_6
Caption: that 42 genes were significantly associated with the recurrence of ER‐negative BCs (Supplementary Figure **S1**)  Table S1‐S2  Click here for additional data file
Genes (100): PEX14, PGR, PHB2, PHOX2A, PHOX2B, PIAS4, PIDD1, PIM1, PINK1, PITX1, PITX2, PITX3, PKD1, PKD2, PKNOX1, PKNOX2, PLA2G10, PLA2G1B, PLAG1, PLAGL1, PLAGL2, PLPP3, PLSCR1, POU1F1, POU2F1, POU2F2, POU2F3, POU3F1, POU3F2, POU3F3, POU3F4, POU4F2, POU4F3, POU5F1B, POU6F1, POU6F2, PPARA, PPARD, PPARG, PPARGC1A, PPP2R5B, PPP3CA, PPRC1, PRDM1, PRDM16, PRDM2, PRDM4, PRDM5, PRDX2, PRDX3, PRKCB, PRKCH, PRKCI, PRKCQ, PRKCZ, PRKD1, PRKD2, PRMT2, PRNP, PROP1, PROX1, PRRX1, PRRX2, PSMA6, PSMD10, PTCH1, PTEN, PTGIS, PURA, PURG, PYCARD, RARA, RARB, RARG, RAX, RB1, RBCK1, RBPJ, RBPJL, REL, RELA, RELB, RELN, REST, RFX1, RFX2, RFX3, RFX4, RFX5, RFX7, RFXANK, RFXAP, RGCC, RIPK1, RIPK2, RIPK4, RLF, RNF2, RNF25, RNF31

Column: CAC2-42-663-s002.xlsx-Supplementary_Table_S1-Unnamed_7
Caption: that 42 genes were significantly associated with the recurrence of ER‐negative BCs (Supplementary Figure **S1**)  Table S1‐S2  Click here for additional data file
Genes (99): RNF41, ROR1, RORA, RORB, RORC, RPS27A, RPS3, RPS6KA4, RPS6KA5, RREB1, RUNX1, RUNX2, RUNX3, RWDD3, RXRA, RXRB, RXRG, S100A12, S100A8, S100A9, SALL1, SALL2, SATB1, SATB2, SAV1, SCRT1, SETD6, SFRP4, SFRP5, SGK1, SHH, SHOX, SHOX2, SIGIRR, SIM1, SIM2, SIRT1, SIX1, SIX2, SIX3, SIX5, SIX6, SKI, SKIL, SLC2A4RG, SLCO3A1, SMAD1, SMAD2, SMAD3, SMAD4, SMAD5, SMAD7, SMAD9, SMARCA4, SMARCB1, SMARCD1, SMARCD2, SMARCD3, SMO, SNAI1, SNAI2, SOX1, SOX10, SOX11, SOX12, SOX13, SOX14, SOX15, SOX17, SOX18, SOX2, SOX21, SOX3, SOX30, SOX4, SOX5, SOX9, SP1, SP100, SP110, SP140, SP140L, SP2, SP3, SP4, SPDEF, SPHK1, SPI1, SPIB, SREBF1, SREBF2, SRF, SRI, SRY, ST18, STAT1, STAT2, STAT3, STAT4

Column: CAC2-42-663-s002.xlsx-Supplementary_Table_S1-Unnamed_8
Caption: that 42 genes were significantly associated with the recurrence of ER‐negative BCs (Supplementary Figure **S1**)  Table S1‐S2  Click here for additional data file
Genes (100): STAT5A, STAT5B, STAT6, STK3, SUMO1, SYK, TAB1, TAB2, TAF1, TAF12, TAL1, TAX1BP1, TBR1, TBX1, TBX10, TBX19, TBX2, TBX21, TBX3, TBX4, TBX5, TBX6, TBXT, TCF12, TCF15, TCF21, TCF3, TCF4, TCF7, TCF7L1, TCF7L2, TCFL5, TEAD1, TEAD3, TEAD4, TEF, TERF2IP, TFAM, TFAP2A, TFAP2B, TFAP2C, TFAP4, TFB1M, TFB2M, TFCP2, TFCP2L1, TFDP1, TFDP2, TFDP3, TFE3, TFEB, TFEC, TFRC, TGIF1, TGIF2, THAP1, THAP11, THRA, THRB, TICAM1, TLR2, TLR3, TLR4, TLR6, TLX1, TLX2, TLX3, TMSB4X, TNF, TNFAIP3, TNFRSF11A, TNFRSF4, TNFSF11, TNFSF18, TNFSF4, TP53, TP53BP1, TP63, TP73, TRADD, TRAF1, TRAF2, TRAF3, TRAF5, TRAF6, TRAIP, TRAPPC9, TRIB1, TRIM13, TRIM14, TRIM15, TRIM21, TRIM22, TRIM25, TRIM26, TRIM27, TRIM31, TRIM32, TRIM37, TRIM38

Column: CAC2-42-663-s002.xlsx-Supplementary_Table_S1-Unnamed_9
Caption: that 42 genes were significantly associated with the recurrence of ER‐negative BCs (Supplementary Figure **S1**)  Table S1‐S2  Click here for additional data file
Genes (100): TRIM5, TRIM52, TRIM62, TRIM68, TRIM8, TRPS1, TSHZ2, TWIST1, UBA52, UBB, UBC, UBE2N, UBP1, UFL1, USF2, USP7, VAX2, VDR, VEGFA, VENTX, VEZF1, VSX1, WFS1, WIZ, WNT1, WNT10B, WNT2, WNT5A, WT1, WWP2, XBP1, XCL1, YY1, YY2, ZBED1, ZBED2, ZBED4, ZBED5, ZBTB1, ZBTB11, ZBTB14, ZBTB16, ZBTB17, ZBTB18, ZBTB20, ZBTB22, ZBTB24, ZBTB25, ZBTB3, ZBTB32, ZBTB33, ZBTB35, ZBTB38, ZBTB39, ZBTB40, ZBTB43, ZBTB48, ZBTB5, ZBTB6, ZBTB7A, ZBTB7B, ZBTB7C, ZC3H12A, ZC3H4, ZEB1, ZEB2, ZFHX2, ZFHX3, ZFHX4, ZFP2, ZFP30, ZFP37, ZFP69B, ZFY, ZGPAT, ZHX2, ZHX3, ZIC1, ZIC3, ZIC4, ZIM2, ZKSCAN1, ZKSCAN3, ZKSCAN4, ZKSCAN5, ZKSCAN7, ZKSCAN8, ZNF10, ZNF107, ZNF112, ZNF117, ZNF12, ZNF124, ZNF132, ZNF133, ZNF134, ZNF135, ZNF136, ZNF14, ZNF140

Column: CAC2-42-663-s002.xlsx-Supplementary_Table_S1-Unnamed_10
Caption: that 42 genes were significantly associated with the recurrence of ER‐negative BCs (Supplementary Figure **S1**)  Table S1‐S2  Click here for additional data file
Genes (100): ZNF141, ZNF142, ZNF143, ZNF146, ZNF148, ZNF154, ZNF155, ZNF157, ZNF16, ZNF160, ZNF165, ZNF174, ZNF175, ZNF180, ZNF184, ZNF189, ZNF195, ZNF197, ZNF202, ZNF205, ZNF208, ZNF211, ZNF212, ZNF214, ZNF215, ZNF217, ZNF219, ZNF22, ZNF221, ZNF222, ZNF223, ZNF224, ZNF225, ZNF226, ZNF227, ZNF23, ZNF230, ZNF232, ZNF234, ZNF235, ZNF236, ZNF239, ZNF24, ZNF248, ZNF250, ZNF253, ZNF254, ZNF257, ZNF26, ZNF263, ZNF264, ZNF266, ZNF267, ZNF268, ZNF273, ZNF274, ZNF280A, ZNF280B, ZNF280D, ZNF281, ZNF282, ZNF286A, ZNF287, ZNF292, ZNF3, ZNF302, ZNF304, ZNF32, ZNF322, ZNF324, ZNF324B, ZNF329, ZNF331, ZNF334, ZNF337, ZNF33B, ZNF34, ZNF343, ZNF345, ZNF35, ZNF350, ZNF354A, ZNF358, ZNF362, ZNF37A, ZNF384, ZNF391, ZNF394, ZNF395, ZNF408, ZNF41, ZNF415, ZNF419, ZNF423, ZNF426, ZNF43, ZNF430, ZNF432, ZNF44, ZNF442

Column: CAC2-42-663-s002.xlsx-Supplementary_Table_S1-Unnamed_11
Caption: that 42 genes were significantly associated with the recurrence of ER‐negative BCs (Supplementary Figure **S1**)  Table S1‐S2  Click here for additional data file
Genes (98): ZNF444, ZNF446, ZNF45, ZNF460, ZNF467, ZNF468, ZNF471, ZNF473, ZNF480, ZNF484, ZNF492, ZNF493, ZNF500, ZNF510, ZNF514, ZNF516, ZNF518A, ZNF528, ZNF529, ZNF536, ZNF544, ZNF548, ZNF549, ZNF550, ZNF551, ZNF552, ZNF556, ZNF557, ZNF562, ZNF571, ZNF573, ZNF574, ZNF576, ZNF580, ZNF586, ZNF587, ZNF589, ZNF606, ZNF611, ZNF613, ZNF614, ZNF623, ZNF629, ZNF639, ZNF646, ZNF652, ZNF654, ZNF665, ZNF667, ZNF668, ZNF669, ZNF671, ZNF672, ZNF674, ZNF675, ZNF682, ZNF688, ZNF692, ZNF695, ZNF696, ZNF7, ZNF701, ZNF710, ZNF721, ZNF74, ZNF749, ZNF750, ZNF75D, ZNF76, ZNF764, ZNF768, ZNF770, ZNF771, ZNF778, ZNF780B, ZNF787, ZNF79, ZNF8, ZNF80, ZNF81, ZNF813, ZNF816, ZNF821, ZNF83, ZNF835, ZNF84, ZNF85, ZNF91, ZNF93, ZSCAN12, ZSCAN16, ZSCAN18, ZSCAN2, ZSCAN26, ZSCAN31, ZSCAN32, ZSCAN5A, ZSCAN9
